Paper: PMC7574379
Source: Rummagene, which extracts columns of genes from supplementary tables. Genes are given as human symbols even where the study used another organism, and not in the table's order.

Column: KEPI_A_1719303_SM9843.docx-1-Gene; KEPI_15_1719303.nxml--Gene
Caption: Supplemental Material  Click here for additional data file
Genes (7): PRX, DGUOK, ST8SIA4, SNPH, MAZ, TNRC18, RAB14
